Paper: PMC5287074
Source: Rummagene, which extracts columns of genes from supplementary tables. Genes are given as human symbols even where the study used another organism, and not in the table's order.

Column: v2.xml-Table_I-Human_Gene
Genes (26): NPHP3, CEP290, C2CD3, AHI1, TCTN1, B9D1, TMEM231, MKS1, TCTN3, OFD1, B9D2, CEP164, TMEM67, TCTN2, TMEM138, CC2D2A, TMEM237, INVS, IQCB1, NPHP4, RPGRIP1L, CEP83, TMEM216, ANKS6, NPHP1, NEK8

Column: v2.xml-Table_I-MKS
Genes (10): RPGRIP1L, TMEM67, CEP290, B9D1, NPHP3, TMEM231, B9D2, TCTN2, MKS1, CC2D2A

Column: v2.xml-Table_I-JBTS
Genes (12): TMEM237, TMEM231, CC2D2A, TCTN3, TCTN2, NPHP1, TCTN1, CEP290, RPGRIP1L, AHI1, OFD1, TMEM67

Column: v2.xml-Table_I-NPHP
Genes (12): IQCB1, CEP83, NEK8, ANKS6, NPHP4, CEP290, INVS, TMEM67, NPHP1, RPGRIP1L, NPHP3, CEP164
